Source: Rummagene, which extracts columns of genes from supplementary tables. Genes are given as human symbols even where the study used another organism, and not in the table's order.

Genes (336): ABCB1 ABCG2 ACE ACHE ACP1 ACVRL1 ADA ADAM17 ADAMTS5 ADCY10 ADH1B ADORA1 ADORA2B ADRB1 ADRB2 ADRB3 AGTR1 AHR AKR1B1 AKT1 ALB ALDH2 ALK ALOX12 ALOX5 ALPL AMPD3 ANPEP AOC3 APEX1 APP AR ARG1 AURKA AVPR2 AXL BCHE BCL2 BCL2L1 BDKRB2 BRAF BRD4 BTK C5AR1 CA2 CA4 CASP1 CASP3 CASP7 CCR3 CCR5 CD38 CD81 CDC42 CDK2 CDK4 CDK5 CEL CETP CFTR CHEK1 CHRM2 CMA1 CNR1 COMT CPB2 CPT1A CREBBP CRHR1 CTSB CTSC CTSG CXCL8 CXCR1 CXCR2 CYP11B1 CYP11B2 CYP19A1 CYP1A1 CYP1A2 CYP1B1 CYP24A1 CYP2C19 CYP2C9 CYP2D6 CYP3A4 DHFR DNMT3A DPP4 DRD1 DRD2 DRD3 DRD4 EDNRA EGFR ELANE EP300 EPHB4 EPHX2 ERBB2 ERN1 ESR1 ESR2 ESRRA ESRRB F10 F2 F3 FABP1 FABP2 FABP3 FABP4 FGF1 FGF2 FGFR1 FLT1 FLT3 FTO FUT4 FYN G6PD GABRR1 GBA2 GCG GLO1 GLP1R GPER1 GRIA1 GRK2 GSK3B GSR GSTK1 GUSB HDAC3 HDAC6 HIF1A HMGCR HMOX1 HNF4A HPRT1 HPSE HRAS HSD11B1 HSD11B2 HSP90AA1 HSPA1A HSPA5 HSPA8 HTR2A HTR6 ICAM1 IDO1 IGF1R IGFBP3 IL1B IL2 IL6 INSR IRAK1 IRAK4 ITGAL ITK JAK1 JAK2 JAK3 KCNH2 KCNMA1 KCNN4 KDM4C KDM5C KDR KEAP1 KLK1 LAP3 LCK LDHA LGALS3 LGALS9 LIMK1 LNPEP LTA4H LYN MAP2K1 MAP3K7 MAPK1 MAPK10 MAPK14 MAPK3 MAPK8 MAPT MB MC4R MDM2 MEN1 MERTK MET MGAM MIF MME MMP1 MMP12 MMP2 MMP3 MMP8 MMP9 MPO MST1R MTNR1A MTNR1B MTOR NFE2L2 NFKB1 NOS1 NOS2 NOS3 NOX4 NQO1 NR1H3 NR1H4 NR1I2 NR1I3 NR3C1 NR3C2 NTRK1 NTRK2 ODC1 P2RX7 PARP1 PDE10A PDE11A PDE5A PDGFRB PEPD PGR PIK3C2A PIK3CA PIK3CG PIK3R1 PKM PLA2G1B PLA2G2A PLA2G4A PLAT PLAU PLEC PLG PNP POLG PON1 PPARA PPARD PPARG PREP PRKACA PRKCA PRKCD PRKCH PRKDC PRMT1 PRSS1 PTGER2 PTGIR PTGS1 PTGS2 PTK2 PTPN1 PTPN11 PTPN2 PTPN22 PTPN6 PTPRC PYGM RAC1 RAF1 RARA RBP4 RELA REN RET ROCK1 ROCK2 RPS6KB1 RXRA RXRG SELE SELL SELP SERPINE1 SHBG SIRT1 SIRT3 SLC22A12 SLC22A6 SLC5A1 SLC5A2 SLC5A4 SLC6A2 SLC7A5 SLC9A1 SNCA SORD SRC SRD5A1 ST6GAL1 STAT3 SYK TACR1 TEK TERT TGFBR1 TGM2 TH TLR4 TLR7 TLR9 TNF TNFRSF1A TNKS TOP1 TP53 TPO TRPA1 TRPC6 TRPV1 TTR TUBB1 TYK2 TYMP TYMS TYRO3 VCAM1 VDR VEGFA XBP1 XDH XIAP
Column: 41598_2025_30745_MOESM3_ESM.xlsx-Sheet1-交集靶点

Genes (36): AKT1 ALB APP BCL2 CASP3 CXCL8 EGFR EP300 ERBB2 ESR1 FGF2 FYN HIF1A HSP90AA1 IL1B IL2 IL6 JAK2 LYN MAPK1 MAPK3 MMP9 NFKB1 PIK3CA PIK3R1 PPARG PRKACA PTGS2 PTPRC RELA SIRT1 SRC STAT3 TLR4 TNF TP53
Column: 41598_2025_30745_MOESM5_ESM.xlsx-Sheet1-Targets

Genes (6): AKT1 BCL2 CASP3 IL6 TLR4 TP53
Column: 41598_2025_30745_MOESM8_ESM.xlsx-Sheet1-Targets

Paper: PMC12808706
